Gene lists read by software from the paper's tables and supplementary files (Rummagene). Names were converted to human gene symbols, whatever the organism studied; row order is not kept.

Genes (1327): GLB1L, PGM1, NRCAM, GZMA, HLA-DQB1, PAPPA, SUSD2, ERAP2, MYL9, ENG, B3GNT2, SUMF2, PTPRK, COL16A1, THOC1, LGMN, PLEC, PLOD2, AOC1, HDGF, S100A11, RIF1, EPCAM, SERPINA10, ARSD, OLFML3, CHRDL1, C8A, MOXD1, AMBP, AFM, FLNA, TTC17, CLDND1, CUZD1, CALD1, FRRS1, C7, ST6GALNAC1, BCHE, FCGBP, MPZL2, GLA, GPLD1, YWHAE, HMCN1, P2RX4, FBLN1, PTGDS, JPT1, DOCK1, IL1R1, PRPF19, ITGA5, F2, JAG1, CERS2, C1orf210, TUBA3C, ERBB3, HAPLN1, LAMP1, CSPG4, NHLRC2, OMD, VSIG10, DDB1, RAB5C, ITGB5, HSP90AA1, ATRN, NCEH1, B3GALNT2, PLOD1, NEU1, ICAM5, GALNT10, YWHAG, SLC9A7, SLC5A1, NT5E, FAT4, TKT, LAMC1, PVR, MMP23B, CACNA2D1, ANXA2, ATF6, PDLIM1, GAPDH, MRC2, MFAP4, LGALS4, PRG2, CRIM1, CHGA, SCARB2, TGFB1, ANGPTL2, PTPRM, NUDCD2, LRTM3, TGFB2, LEPR, CNN3, ITGB8, HNRNPU, ABI3BP, HEG1, ANTXR1, CORO1C, EMILIN1, TIA1, FKBP9, PNLIPRP2, THBD, HNRNPK, ASPH, WNT11, PCDHB9, HRG, TOR1B, CD58, CTSL, ERO1A, SERPINA3, TXNDC16, PSMA3, SORL1, GGCX, FLNC, SULF1, SPTAN1, SERPINI2, SERPINB7, ORM1, SUCO, ECM2, GALNT1, PKD1, RBM15, HSPA6, ADAMTS12, SPPL2A, IQGAP1, CCDC126, LILRB1, CTSC, PDGFC, GLB1, ACAA2, EDEM1, TOR1AIP1, QSOX1, BCAM, THSD7A, TFRC, HPX, APOM, H6PD, PCYOX1, FSTL3, ITGAM, LYAR, ALPL, TMPO, NAGA, CFHR5, ALDH1A1, NPEPL1, KRT8, CD2AP, AZU1, ITIH5, HSPD1, TUBB2B, COL6A3, CELA3B, GRN, ITPRIP, EPDR1, CR2, TLR9, ADGRF5, C4BPA, UBQLN1, VWA1, ADAM28, TMEM245, LSAMP, SIGLEC11, CD151, SUN2, MERTK, NAGPA, VSIG1, PTPRF, EFNB2, NAXD, TACSTD2, TMED9, IGF2R, ADAMTSL3, PLXNB1, KIR3DL2, IGSF3, CLPTM1L, ANXA6, PLXDC2, WFS1, MKRN2, VASP, TRAM1, PTGFRN, LTBP1, FUT3, SCUBE3, BPIFB1, NEGR1, ADGRG1, SGCE, INSR, SMPDL3A, CLEC2B, HNRNPH2, NCLN, GLT8D1, FLNB, ESAM, FLT1, THSD7B, PLXNA3, LGALS9C, PGLYRP2, DEK, SERPINA5, GALNS, ADAMTS7, GUSB, CHST11, MST1R, AFAP1, ISLR, LOX, IPO5, ALCAM, PPFIA1, SERPINA1, EPX, PPT1, TUBB6, FETUB, FAM234B, ITGB1, SULF2, ITGA3, EXOC1, B3GAT3, FAM151A, VEGFA, SIAE, CDH6, CTBS, MYORG, YAP1, C4BPB, C9, LY86, LRRC32, MUC6, GOLM1, ENO1, SELENOP, FAP, FAT1, MUC4, VCAM1, TWSG1, SERPING1, EFCAB14, PLXNA1, KIAA0319L, NMI, GLCE, CPQ, AMY2B, ST14, ELANE, YWHAH, ETFB, TMEM43, CDHR2, TLR2, CPD, PTPRH, B4GALT5, STS, SLC1A5, CLCA4, TPD52L2, MRC1, GAS6, APOF, SEMA4C, UGT8, DPP7, SIDT2, CNTN1, SETX, PPP2R1A, ICOSLG, IGSF10, EPHA3, FGG, IGF1R, IKBIP, LAMP2, DAG1, OLFML2B, EMC1, NAGLU, CHSY1, SOD2, DNASE2, SUMF1, LAMP5, FGFR2, ICAM3, COL6A2, GALNT3, EEF1A1, NCAM1, MSN, KDM3B, IL1RAP, RPL7, HEXB, PCBP2, P4HA1, HS2ST1, HSPA8, SUSD1, B4GALT3, EDC4, EMC10, PALLD, ATP6AP1, YWHAB, PGAP1, LOXL2, CHL1, CPXM2, TSPAN9, CD200R1, ITGBL1, KIT, TXNDC11, TDRD3, SGSH, MEGF6, SPPL2B, SLC2A1, ITM2B, TMEM259, ITGAX, SIRPA, EOGT, PHLDB1, GDA, COL1A2, HLA-A, PTK7, CPB2, OGN, SAMHD1, TSPAN3, MMRN1, MYH10, CPA3, NUP88, NR3C1, CD63, NPR3, BTN3A1, CRELD2, ITGB3, LMNA, AADAC, CD163, VCAN, AEBP1, PPIC, TIMP3, ITGB7, CD34, FBN1, LRBA, FOLH1, TMX3, KIRREL1, CWC15, IL6ST, ALPG, TM9SF1, TENM4, COL18A1, PIGT, ADAMTSL2, THY1, TPI1, HLA-DOB, F12, TPP1, GALNT5, PLD3, COBLL1, ACP3, POMT1, MPO, TGFB3, CALR, CLN5, G3BP2, RAB1B, TNFSF13, PLVAP, PHF14, ACTR2, CSRP1, GCA, HADHA, MUC13, CRB2, PTGS2, CD37, TLR8, ITGB2, ROBO1, P4HA2, SEMA3C, CGN, LIF, GZMH, LAMC3, SGCB, ITIH2, ERBB2, ECH1, CDH2, PLXNC1, C5, LY75-CD302, LUM, TNC, TIMP1, B3GALT5, ADA2, WNT5A, MSLN, THBS3, CDH11, PON1, PHB2, MPZL1, SRPRA, MTDH, FN1, PABPC4, HLA-DPB1, APOH, F2R, TCTN3, RCC2, LNPK, SLC44A4, GTPBP1, IDS, UGGT1, C1QA, CFB, ADAM15, LMCD1, SPOCK2, LRP1, FLII, EARS2, CILP, LDHA, EIF4G1, GPC1, KRT7, SLC29A1, TMEM106B, PLD4, TCN1, GXYLT1, FGL2, LTF, PIGR, CDV3, UGGT2, TXNDC15, ERAP1, ADD1, TPSAB1, ILF3, PCSK2, SPARC, OSBPL8, F11, CPE, CD109, IL4I1, CDH17, SELP, PECAM1, LOC102724594, LMAN2L, MUC5AC, C4B, GBA1, RPN2, FGA, GCNT3, FREM2, KLK6, CD14, GTF2I, PLXND1, CPXM1, CARS1, PDGFRA, FAM174B, UGT1A10, CTRL, DAB2, SNRPD3, FCGR1A, NECTIN1, PTPRJ, IGFALS, ANO9, THBS2, AKR1B10, CHURC1-FNTB, SGCD, TCTN1, CRISP3, C1QTNF3, HMGB1, SEL1L3, WNT10A, IFI30, KLK5, ITGB6, FMOD, PPIA, FUCA1, MIF, EMILIN2, CD47, SSR1, CEACAM1, SCUBE2, CFHR1, DKK2, DKK3, ERP29, CEL, LGALS3BP, SLC44A1, CAPS, NOTCH1, SBSPON, DCBLD2, PSMB4, LYVE1, CNTN4, BST1, ACADVL, GP2, HGSNAT, MFAP5, COL3A1, FNBP4, ARSL, MARCKSL1, TPBG, CTSH, CEACAM8, TP53BP1, SNED1, MSR1, ARHGEF7, F5, LCT, ARSB, ITPR2, HPSE, SLC6A14, DSG3, CPVL, ICAM1, ILF2, COL5A1, FBLN7, PPP1R12A, CTSD, TFG, CAT, ENPP4, BSG, SEMA4B, BIN2, DDX5, MADCAM1, NOTCH3, KRT19, LRG1, LAMA1, APCS, POMT2, CLCA1, CACNA2D2, SNRNP70, SMARCC2, SLC3A2, GC, SFRP4, MGAM2, NCSTN, VIM, HNRNPUL1, NAALADL2, ITFG1, TMEM231, CSF1R, GNPTAB, CD40, CD180, CCT7, LMF2, CDKN2AIP, FAS, MAN1A1, NPC1, FKBP10, CASD1, P3H1, EFEMP2, HLA-B, ITGA2, MYL6, TMEM87A, TSPAN8, ERO1B, TRPM8, CASR, PDGFD, SORCS2, RRBP1, ECM1, L1CAM, GGH, ITPR1, PDLIM5, TTYH3, GLG1, TUBA1C, ITGA9, CEMIP, TMPRSS2, COLEC12, CP, MAN2A1, QPCT, SCARF2, TLN1, CTSA, PLTP, NPC2, RPL27A, ITGA7, PSMC6, CDHR5, NAAA, SERBP1, IDUA, STEAP4, SIGLEC10, HPR, COL6A1, F11R, CCN4, CAD, MUC1, UBE2D4, TCTN2, CEACAM7, PIGN, PRPF8, ATP1B1, BPNT2, CTSK, EIF1, VWF, PDE6C, SH3KBP1, F3, LIMA1, LAMC2, PXDN, PLAU, ITIH3, EIF5, DSC3, NID2, IL4R, VTN, NTM, TNFAIP6, TRIP12, LGALS9, MUC2, WFDC2, PPP3CA, ANP32A, ADGRE5, POSTN, AGT, NUCLEOLIN, FKBP7, SERPINC1, MNDA, DMBT1, FBLN5, MEP1B, RAB21, CFI, IGFBP3, VDAC1, CFHR3, ADGRG6, ACE2, ABCA8, CD79B, HDGFL3, PDIA2, CAP2, RNASET2, SPON1, LRRC15, UBAP2L, ADGRE2, C1QBP, PNLIP, ASPN, MEP1A, ADGRD1, TMEM63A, BST2, UGP2, EPHA4, EGFR, CDCP1, SLC3A1, SERPINF1, CLPTM1, C6, ATP1B3, CDC50B, EFL1, TPT1, RPL37, SEPHS2, PAIP1, CILP2, PLBD1, LRIG1, FTH1, SLC39A6, ITIH1, MUC5B, COMP, MASP1, SH3BGRL, CNTNAP1, ELAPOR1, CD22, P3H3, ANO6, POGLUT2, HGF, COL11A1, C1S, IL17RA, AHSG, PRDX3, APOB, HNRNPD, MELTF, TOR1AIP2, PSAP, LRIG2, COL1A1, SORT1, SEMA7A, IL2RG, SERPINH1, BCLAF1, HLA-DMB, RNH1, MXRA5, SCARB1, CTSF, CNN2, CAPG, MARK3, KLKB1, OS9, DPYSL2, PIGS, LBP, CD36, ST3GAL4, SLC4A1, LIFR, EPHA2, LPP, RRAGC, PSMC1, RPS8, SLC12A2, ARMH3, CCDC80, TMPRSS15, GPNMB, PAK1, PILRA, PBXIP1, MCM3, LMBRD1, LAMB2, TAGLN2, ZC3HAV1, IGSF8, C1R, ITGAL, NOP56, MMP8, SLC15A1, CEMIP2, IL16, LRPAP1, KDR, APLP2, THBS4, SLC7A1, SELL, MME, TFPI, LDLR, CD46, F13B, CRTAP, OGFOD3, NEXN, DPP4, ACAN, SLIT3, SMPDL3B, COL5A3, HSPA13, SIGLEC14, GPR107, PCBP1, LAMA2, CD79A, CGB3, MPPE1, EPHB3, CR1, COPS3, FOXRED2, THBS1, MAP4, C8B, RPL18, VPS8, DCN, PCDHGB2, ARFGAP3, NOTCH2, CLCN3, F8, PRELP, LUC7L3, GGT7, ERLIN1, KRT18, ACHE, SERPINE2, KIF5C, MARCKS, EPB41L2, CFH, CEP290, ITGA4, CPA4, DSC2, COL5A2, CD274, PLAUR, PYGB, NECTIN2, RNASE3, LTBP3, ASAH1, RECK, TSPAN31, ADGRE1, GGT1, TNXB, ABCA1, SERPIND1, WNK1, SETSIP, HLA-DRA, CELA3A, POGLUT1, UBXN4, CPM, SI, OSTM1, PLXNB2, PPID, ICAM2, EIF3A, NPTX1, HP1BP3, NDC80, POFUT4, SLC35A5, ITGA6, BGN, MGAT4A, AEBP2, ST3GAL1, CAPN2, PLS3, NFASC, IDH1, MMRN2, SERPINA4, SLC12A7, PPP2R2A, BMP1, AZGP1, TMEM131L, CD53, SSR2, TMEM219, TSPAN1, CDH13, LAMA3, DCHS1, ENTPD1, SCG3, ACO2, JCHAIN, COL28A1, ABCA2, COLGALT2, MAN2B2, GFPT1, TLR7, RPL3, CD38, RRM1, ITGAV, ADAMTS2, ALDH16A1, CD68, STT3A, TM9SF3, EPRS1, EDEM3, ACP1, GCDH, SERPINB2, DHX9, ACAT1, LCN2, HLA-C, SCN9A, NPTN, RPN1, LRRN4, ADAMTSL1, SEMA4G, CLTC, GNS, HEPH, LTBP2, ITIH4, TOR4A, OLFM4, IFNAR1, TBK1, TNFRSF11B, A1BG, LAMA5, FAM3D, AOC3, SUCLG2, MCAM, KNG1, HYOU1, ITGA2B, TFPI2, SIPA1, MAN2B1, TMTC3, C3, SMS, SRC, HSPA9, MYLK, HLA-DRB4, A2ML1, MFGE8, SYPL1, ECE1, CDK9, UBA1, NTN4, LRP11, LRP10, KLC1, NEO1, HSPG2, SEMA4D, LNPEP, ITGA1, PA2G4, ENPP1, CTSZ, TMEM9, HGFAC, WNT2, RPS4X, RCN1, LMF1, ANGPT2, ADGRL4, ERLIN2, CES1, TOM1, SIGLEC6, CYBB, FGB, OLFML1, PODXL, TRMT6, FRAS1, TINAGL1, ADAM9, GREM1, ENPEP, TMED6, CREB1, TENM3, CAPN1, CD276, HLA-DPA1, ERV3-1, ABAT, HNRNPL, SLC12A4, ENPP2, PLXNA2, SLIT2, KPNA4, C1RL, RPL34, LMAN2, F10, ADAM17, SSC5D, P2RX7, RCN3, SERPINA6, CELSR1, ENTPD5, ENTPD4, XPO6, PCSK5, MANBA, SIGLEC1, NOMO1, CD48, CMC4, CA1, HLA-DQA1, CPN2, TMEM181, MINPP1, PRPF6, ETF1, DSG2, HLA-DRB5, BTD, FAM234A, PRCP, FAM174A, HEXA, GGT5, GNPTG, AOAH, CFP, HLA-DRB1, CDC50A, AGRN, LEMD2, CDH5, HSP90B1, DCBLD1, ACP2, AFG2A, STAB1, COL15A1, CALU, LOXL4, PFN1, SLC43A3, GABRP, MST1, TPST2, CANX, COLGALT1, TGFBR2, BCL10, CD82, APOD, SPARCL1, MUC16, DPEP1, SNRPA1, RPL4, SERPINI1, HTRA2, CD55, GANAB, FUT6, NUDC, LRRN1, UQCRC2, CD44, CDH3, TM2D3, ANPEP, SLCO2A1, PCDH1, MET, CTSG, SHBG, PEMT, ADAMTSL4, CD28, FBLN2, RYBP, HP, ITGA11, TCEA1, STIM1, FGFR1, CAST, CEACAM6, FCGRT, CADM4, ADGRF1, CCN2, M6PR, POGLUT3, PRG4, MEGF8, PDGFRL, CNTRL, TNN, APMAP, LTBP4, TMEM131, LCP1, SUN1, C2, PIEZO1, PODN, NUP210, VRK1, PTPRC, PARK7, ATP1A1, ERMP1, WTAP, MCM2, LAMB3, PLOD3, EXT2, CREG1, SLC4A7, BDH2, ENTPD3, P3H4, PRKCSH, SPINT2, CHPF, MUC17, BID, PSMA7, EMB, GLUD1, COL12A1, TOP2A, NTRK2, TSPAN13, SRSF3, SBDS, FABP5, VCP, B3GLCT, ACE, H1-10, TF, TMEM87B, ADAM10, KLB, WNT5B, SND1, PROC, CD74, SOD3, COPA, PLBD2, TSPAN6, FSTL1, LIPA, CTSB, LPA, PROM1, SEMA4A, CD163L1, SIL1, SLC44A2, MIA3, YWHAZ, PTTG1IP, CSF2RA, THSD4, MPEG1, BEND5, GOLM2, CANT1, PDCD6, NRP1, PSCA, NEMP1, PON2, LAMB1, SERPINA7, TM2D1, RNASE1, GAA, ADGRE3, PLA2G15, LAMA4, VASN, KERA, PDGFRB, PLAT, COL14A1, PPIB, CEACAM5, RALY, OSMR, ERLEC1, COL6A6, CD59, DUOX2, LYPLA2, AGA, CRISPLD2, CMA1, ALDH7A1, EEF2, EPHB2, CXADR, LXN, CLU, STT3B, HLA-DRB3, SEL1L, VNN1, SHARPIN, ACTN4, MYH11, PROM2, P3H2, HMCN2, ORM2, SVEP1, ECHS1, TOR1A, SLC39A14, KLK11, MDGA1, ITGB4, PAMR1, PRNP, MYH9, TMED4, TLR3, ADGRA2, CNNM4, NECTIN3, PKD2, CADM1
Column: 41467_2022_31472_MOESM14_ESM.xlsx-Supplementary_Data_14-Unnamed_26
Caption: glycosites from 860 glycopeptides (with ≤2 missed cleavages) across 6 paired samples (Supplementary Data **12**)  Supplementary Data 12

Paper: PMC9262967 (part 2 of 2)
